Paper: PMC12302829
Source: Rummagene, which extracts columns of genes from supplementary tables. Genes are given as human symbols even where the study used another organism, and not in the table's order.

Column: 13071_2025_6947_MOESM2_ESM.xlsx-Table_S2-Table_S2_Differentially_expressed_LMRGs_identified_between_Cs__T_and_Cs-_T
Genes (8): AMPD1 LDHB MT-ND1 NDUFS3 OBSCN SCO2 SERAC1 SPP1

Column: 13071_2025_6947_MOESM2_ESM.xlsx-Table_S4-Unnamed_1
Genes (320): AARS2 ABCG8 ACACB ACAD9 ACADM ACAT1 ACAT2 AGK AIFM1 AKR1D1 ALDH4A1 ALDH6A1 ALDOA ALDOB ALDOC ALK AMPD2 AMPD3 ATAD3A ATP5F1A ATP5PO ATPAF2 B4GAT1 BCS1L BPGM C1QBP CA2 CA4 CA5A CALR CARS2 CBLIF CD46 CDAN1 CDK5 CFH CFI CHEK2 CLN5 CLPB COA8 COG3 COG8 COL4A1 COQ8A COX10 COX11 COX14 COX16 COX20 COX4I1 COX5A COX6B1 COX8A COXFA4 CPT2 CRAT CRPPA CTSD CYC1 CYP27A1 DAG1 DARS2 DGUOK DHFR DLD DNAJC19 DNAJC5 DNM1L DTYMK EARS2 ECHS1 ENO1 ENO2 ENO3 ENO4 FARS2 FASTKD2 FBXL4 FKRP FKTN FLI1 FOXRED1 GAA GAPDH GATA2 GCLC GCSH GFM1 GK GLRX5 GOT2 GPI GRN GTPBP3 GYS2 HACE1 HADHB HBB HIBCH HK1 HLA-DRB1 HMGCL HMGCS2 HMOX1 HPDL HS6ST2 HSD17B10 HSPD1 IBA57 INPP5K IRAK1 ISCA1 ISCU JAK2 KARS1 KCNN4 KIF23 KLF1 KY LARGE1 LARS2 LDHAL6A LDHB LDHD LETM1 LIAS LIN28B LIPA LMO1 LONP1 LPIN1 LRPPRC LYRM4 LYRM7 LYST MDH2 MECP2 MECR MIPEP MLIP MPC1 MPL MPV17 MRPL3 MRPL39 MRPL44 MRPS14 MRPS16 MRPS2 MRPS22 MRPS28 MRPS7 MTFMT MTHFD1 MTO1 MTRFR MVK MYC MYCN NADK2 NARS2 NAXD NAXE NDUFA1 NDUFA10 NDUFA11 NDUFA12 NDUFA13 NDUFA8 NDUFA9 NDUFAF1 NDUFAF2 NDUFAF3 NDUFAF4 NDUFAF5 NDUFAF6 NDUFB10 NDUFB11 NDUFB3 NDUFB7 NDUFB8 NDUFB9 NDUFC2 NDUFS2 NDUFS4 NDUFS6 NDUFS7 NDUFS8 NDUFV1 NDUFV2 NFS1 NFU1 NGLY1 NSUN2 NSUN3 NUBPL NUDT14 OBSCN OCRL OGDH OPA1 PC PDHA1 PDHX PDP1 PDSS1 PDSS2 PEX2 PFKL PFKM PFKP PGAM1 PGAM2 PGK1 PGK2 PHKG2 PHOX2B PIEZO1 PIGA PIK3CG PITRM1 PKM PLA2G6 PLEC PLPBP PMPCB PNPLA2 PNPLA8 PNPO PNPT1 POLG POLG2 POLRMT POMGNT1 POMGNT2 POMK POMT1 POMT2 PRSS12 PUS1 PYGL RARS1 RARS2 RB1 RHAG RHCE RMND1 RNASEH1 RPS14 RRAGC RRM2B RXYLT1 SAT1 SCO1 SCO2 SDHA SDHB SERAC1 SFXN4 SIL1 SLC13A3 SLC16A3 SLC16A7 SLC19A1 SLC1A2 SLC25A10 SLC25A12 SLC25A13 SLC25A19 SLC25A3 SLC25A4 SLC25A42 SLC2A1 SLC2A3 SLC31A1 SLC39A8 SLC4A1 SLC4A4 SLC5A12 SLC7A7 SOD1 SPP1 SQOR STAT2 STAT4 STIM1 SUCLA2 SUCLG1 SYNJ1 TANGO2 TARS2 TCIRG1 TEFM TET2 TIMM50 TIMMDC1 TK2 TMEM70 TOMM7 TOP2A TPK1 TPP1 TRAPPC12 TRMT10C TRMT5 TRMU TSFM TXN2 UPB1 UQCC2 UQCRB USB1 VPS13A WARS2 XK YARS1 YARS2 YME1L1 ZNFX1

Column: 13071_2025_6947_MOESM2_ESM.xlsx-Table_S6-Table_S6_Primers_used_in_this_study
Genes (7): AMPD1 LDHB NDUFS3 OBSCN SCO2 SERAC1 SPP1

Column: 13071_2025_6947_MOESM2_ESM.xlsx-Table_S7-Table_S7_The_differential_genes_of_LMRGs_in_tissues_of_Cs_HCC_patients_with_BCLC-B_and_BCLC-A
Genes (13): CA2 COG8 CRAT LIN28B MPC1 MPL MT-ND1 MT-ND2 MVK PRSS12 PUS1 SLC13A3 SLC4A4
